Paper: PMC8059806 (part 50 of 52)
Gene lists read by software from the paper's tables and supplementary files (Rummagene). Names were converted to human gene symbols, whatever the organism studied; row order is not kept.

Column: pone.0249406.s001.xlsx-6119-5p-Unnamed_1
Genes (1149): AARD, ABCB8, ABCC10, ABCD4, ABCE1, ABCG4, ABHD12, ABHD17C, ABI3BP, ABR, ABT1, ACADS, ACTA1, ACTR2, ACVR1B, ACVR2A, ADA, ADAMTS1, ADAMTS15, ADAMTS6, ADORA2B, ADRB3, ADSS2, AFF1, AGO4, AHCTF1, AJAP1, AKAP6, AKAP8, AKT1S1, ALDH3A2, ALDH8A1, ALDOB, ALG11, ALG2, ALKBH1, AMD1, AMIGO1, AMT, ANGPTL2, ANK2, ANK3, ANKLE2, ANKRA2, ANKRD13C, ANKRD39, ANKRD46, ANKRD49, ANP32A, ANXA8, AP1S1, AP3M1, AP3M2, AP3S2, APBB3, APLNR, APOA4, APOBEC2, APOF, APPL2, AQP4, ARHGAP18, ARHGAP30, ARHGAP42, ARHGEF15, ARHGEF4, ARL4D, ARL5A, ARL6IP6, ARMC8, ARMCX3, ARPC5L, ARRDC1, ARRDC4, ASAH1, ASAP1, ASB3, ASH1L, ATF6, ATF7, ATG14, ATG9A, ATP11B, ATP2A2, ATP2A3, ATP5MC2, ATP6V0A1, ATP6V0A2, ATP6V0D2, ATP6V1G1, ATXN7L3, ATXN7L3B, AURKB, B3GAT3, B4GALT4, B4GALT6, BAIAP2, BAMBI, BBS4, BCAM, BCAT1, BCL2L1, BCL2L2, BIN3, BLK, BLOC1S5, BLVRA, BLZF1, BMP2, BOLL, BRAF, BRD3, BRK1, BRMS1L, BUB1, BZW1, BZW2, C2, C9orf40, CA5B, CA7, CALCOCO2, CAP1, CAPG, CAPN3, CAPN6, CASP3, CAVIN1, CAVIN2, CBX6, CCDC102B, CCDC39, CCL11, CCL3, CCR7, CCSAP, CCSER1, CCSER2, CCT3, CD109, CD1A, CD1D, CD200R1, CD302, CD320, CD33, CD47, CD8A, CDC25A, CDC26, CDC34, CDC40, CDC42BPG, CDC42SE1, CDCA7, CDCA8, CDKAL1, CDKL1, CDKL4, CDKN1A, CDKN1B, CDR2, CDV3, CELF3, CEMIP2, CENPC, CEP120, CEP135, CEP20, CEP290, CEP70, CERS2, CERS3, CFAP61, CFAP74, CFAP97, CFH, CFL2, CGN, CHCHD3, CHD3, CHD4, CHKA, CHMP1A, CHMP3, CHN1, CHRD, CHRM4, CHRNB1, CHST4, CIAO2A, CLDN12, CLDN16, CLDND1, CLK4, CLP1, CNGA1, CNGA2, CNIH1, CNOT2, CNOT8, CNTRL, COG5, COIL, COL11A1, COL15A1, COL1A2, COL4A1, COL4A5, COL6A3, COL8A1, COL9A3, COPZ1, COQ10B, CORO2A, CORO6, CPEB3, CPEB4, CPLX3, CPM, CPSF4, CRCT1, CREB3L2, CRISP3, CRK, CS, CSF2, CSGALNACT2, CSH2, CSMD1, CSTF1, CTBP2, CTHRC1, CTNS, CTSK, CTU1, CXCL10, CXCL12, CXCL8, CYP11A1, CYP19A1, CYP1B1, CYP4F2, DAGLB, DAZAP2, DCAF15, DCTN4, DCTPP1, DDN, DDX19A, DDX19B, DGCR6L, DHRS12, DIABLO, DKK3, DLG3, DLG5, DMAC2L, DMP1, DMTF1, DNAH2, DNAJB1, DNAJB11, DNAJB9, DNAJC18, DNAJC27, DNAJC30, DNAJC5B, DNASE1L2, DNMBP, DOCK1, DOCK10, DOK4, DPF2, DPH1, DPH3, DPP3, DPP6, DPYS, DPYSL2, DSN1, DSTYK, DTNA, DTX2, DUS4L, DUSP1, DUSP10, DUSP18, DUSP9, DYNLL1, DYNLT3, E2F5, E2F6, EAPP, EBAG9, EDC4, EDEM1, EDEM2, EDN1, EDRF1, EEF1AKMT3, EFHD2, EGLN2, EGLN3, EIF2AK3, EIF4EBP1, EIF4EBP3, EIF4G2, EIF5, ELMO1, ELOA, ELOF1, ELOVL4, ELP2, ENDOV, ENTPD1, EOGT, EPM2A, EPO, ERGIC1, ERLIN1, ESPL1, EXOC5, EXTL1, EZH1, F11, FAM120C, FAM167A, FAM53C, FAM81A, FAM89A, FANCD2, FAR2, FARP1, FAS, FASLG, FBF1, FBXL12, FBXL14, FBXL17, FBXO22, FBXO36, FBXO47, FBXO7, FBXW4, FEN1, FES, FGD4, FGD6, FGF13, FKBP3, FKBP4, FKRP, FLCN, FMO2, FMO4, FMOD, FNTB, FOS, FOXA3, FOXRED1, FRMD4B, FSHB, FTO, FTSJ1, FUNDC2, FUS, GABARAP, GAD1, GALE, GALK2, GALNT1, GALNT2, GANAB, GAS7, GASK1B, GATB, GATM, GCA, GCK, GDPD5, GGA3, GGCX, GGH, GINS3, GIPC1, GIPC2, GJC3, GLB1, GLCE, GLO1, GLRX, GMNN, GNA15, GNAT1, GNG5, GNG5B, GNGT2, GNPDA1, GNPTAB, GNS, GOLGA4, GOLGA7, GOLPH3, GP2, GPATCH3, GPR137, GPR52, GPR68, GPRC5A, GPX5, GPX7, GRAMD1C, GRB10, GRIA2, GRK7, GRPEL2, GSDMA, GTF2A1, GTF3C2, GTPBP2, GUCY2F, GYS1, H1-3, H1-4, HABP4, HAND1, HAS2, HAUS2, HBEGF, HCFC2, HDAC3, HDGFL1, HEATR1, HECW1, HIF3A, HINFP, HMGA1, HMGCS1, HMGN3, HMGXB4, HNRNPC, HNRNPF, HOGA1, HOMER1, HORMAD1, HOXA9, HOXB4, HPCAL4, HPS3, HR, HRC, HSD11B1L, HSD17B11, HSD17B13, HTATIP2, HTR4, HYLS1, IAPP, IARS1, IDH2, IER3IP1, IFI44L, IFIT5, IGF2, IGF2BP3, IGFBPL1, IKBKE, IL10, IL12RB1, IL12RB2, IL1A, IL2RA, IL3, IL6, ILDR2, IMMP1L, IMP4, IMPACT, INSL3, IP6K2, IPO11, IQCB1, IRAG1, IRF5, ISCU, ISG20L2, ISLR, ITFG2, ITGB7, ITK, ITPKA, ITSN1, JKAMP, JOSD1, KCNA2, KCNAB3, KCNC4, KCNJ10, KCTD10, KCTD15, KCTD17, KCTD5, KCTD7, KCTD9, KDM3A, KDM4B, KDR, KIAA0319L, KIF11, KIF3B, KIF3C, KIF7, KLF11, KLF5, KLHDC8B, KLHL18, KLHL7, KLK10, KLKB1, KLRD1, KPNA5, KRT4, KRT71, KRT80, L2HGDH, LACTB, LALBA, LAMA1, LAMP2, LARS2, LAT, LAX1, LCK, LCTL, LELP1, LETMD1, LHFPL2, LIMD2, LIMK1, LIN52, LIX1L, LMBR1, LOXL3, LOXL4, LRIF1, LRIG2, LRIG3, LRP11, LRRC10B, LRRC2, LRRC20, LRRC49, LSM6, LSS, LTA4H, LY6E, LY6G6C, LY75, LYPD3, LYSET, LYSMD1, LYVE1, MAFG, MAGT1, MAL2, MAMDC2, MAN2A2, MAN2C1, MAPDA, MAPK14, MAPK8, MARS2, MAT1A, MAT2B, MATCAP2, MBIP, MCAM, MCC, MCFD2, MCM2, MCTS1, MDM4, MED19, MED22, MED6, MEF2D, MEIS2, MEIS3, MEST, MFSD8, MGAT4B, MIA3, MIEF1, MIER2, MIOS, MMADHC, MMP1, MOB3A, MOB4, MOGAT2, MON1B, MOSPD1, MPP7, MPV17L2, MPZL3, MRAP2, MRPL16, MRPL36, MRPL53, MRPL54, MRPL57, MRPS21, MRS2, MS4A8, MSN, MSR1, MTCH2, MTERF2, MTFMT, MTHFS, MTMR4, MXD1, MYF5, MYNN, MYO1F, MYO7A, MYOT, NAA15, NAB1, NARF, NCOA4, NDN, NDST2, NDUFAF4, NDUFS1, NECAB3, NECAP2, NEDD8, NEK3, NEU1, NEU3, NFKBIZ, NFS1, NGF, NHERF1, NHERF4, NID2, NIP7, NKD1, NKX2-3, NLE1, NLGN3, NLK, NLRP3, NLRP9, NME6, NNAT, NOL4, NOL8, NPEPL1, NPM3, NPNT, NPR1, NQO1, NR2F2, NRAS, NRBP2, NRIP3, NSDHL, NSMCE2, NTN5, NUCB2, NUDT2, NUDT7, NUMBL, NUPR1, NVL, NXT2, OAS2, ODF4, OGFOD1, OGG1, OLA1, OPA3, ORC2, OSBPL2, OSMR, OSTF1, OTUB2, OTUD4, OTULIN, OXTR, P2RY13, P4HA2, P4HA3, PAFAH2, PAK1, PALB2, PANX2, PAQR4, PAQR8, PARD6B, PBK, PBX3, PC, PCGF2, PCK1, PCNA, PCP4L1, PCTP, PDC, PDGFB, PDGFRB, PDHA1, PDK3, PDRG1, PEAR1, PEX11B, PEX14, PEX19, PEX6, PFKFB3, PGF, PGRMC1, PHF11, PI4K2A, PIAS4, PIGM, PIGN, PIGR, PIK3AP1, PIK3IP1, PILRA, PKIA, PKLR, PKM, PLA2G12B, PLA2G15, PLA2G6, PLD3, PLEKHD1, PLEKHG6, PLEKHJ1, PLEKHO1, PLET1, PLP1, PLP2, PLPP1, PLSCR3, PLXDC1, PMP22, PNKD, PNPO, POC1B, POFUT2, POFUT3, POGZ, POLK, POLL, POLR2K, POLR3D, POLR3F, POMK, PON3, POSTN, PPARGC1A, PPARGC1B, PPFIA4, PPM1K, PPP1R15B, PPP1R16B, PRDM1, PRIM2, PRMT6, PROS1, PRPF38A, PRPF39, PRR5L, PRSS12, PSME1, PSORS1C2, PSPH, PTAFR, PTGDR, PTGES2, PTGS2, PTPN5, PTPRR, PTPRU, PUDP, PXMP4, PYGO2, RAB11FIP2, RAB15, RAB22A, RAB3GAP2, RAB40C, RAB6B, RAB8B, RABEP1, RAD1, RAD51AP1, RAE1, RALB, RALGAPB, RAMAC, RAMP3, RANBP2, RANBP3, RAP2C, RAPGEF4, RASGRP1, RASL11B, RB1, RBFOX3, RBM14, RBM19, RCN2, RCSD1, RDH13, RDX, REEP1, REEP3, REEP4, REEP5, RETSAT, RFT1, RFWD3, RFXANK, RGS16, RHOD, RHOJ, RIC3, RICTOR, RIOK3, RIOX2, RMND1, RND3, RNF114, RNF13, RNF20, RNF207, RNF4, RNF44, RNF5, RNF7, RNF8, RNFT1, RPAP1, RPP25L, RPRD1A, RPUSD3, RRM2, RRP36, RSL1D1, RSPRY1, RTKN, SARS2, SCAMP1, SCARB2, SCG3, SCN4B, SCRN1, SCYL3, SDCBP, SEC23A, SEC31B, SELENOT, SEMA4F, SEMA4G, SENP2, SENP5, SERPINE1, SETMAR, SEZ6, SF3B1, SFTPA1, SGCB, SGPL1, SGTA, SH2D3C, SH2D4A, SH3RF3, SHC1, SHISA5, SIAE, SIGLEC1, SIPA1L2, SIRPA, SIRT2, SIRT7, SLA2, SLC11A2, SLC19A3, SLC1A3, SLC1A4, SLC22A7, SLC25A24, SLC25A27, SLC25A32, SLC25A4, SLC25A51, SLC26A11, SLC30A4, SLC31A1, SLC31A2, SLC35B2, SLC35E3, SLC35F5, SLC37A3, SLC38A10, SLC38A2, SLC39A1, SLC46A1, SLC4A7, SLC66A3, SLC6A1, SLC6A15, SLC6A2, SLC7A6OS, SLC7A8, SLC8B1, SLC9A9, SLCO2B1, SLMAP, SMAD5, SMARCAD1, SMCP, SMG7, SMG8, SMOX, SMPX, SMYD1, SMYD5, SNAP23, SNRPF, SNX10, SNX11, SNX12, SNX16, SNX25, SNX5, SORL1, SORT1, SP2, SPATA2, SPEG, SPON2, SPRYD4, SPSB4, SPTBN1, SQOR, ST13, ST3GAL6, STAB2, STARD3NL, STIMATE, STK26, STK35, STMP1, STON1, STPG1, STRBP, STXBP5, SUB1, SUCLG2, SULF2, SUPT6H, SUSD2, SV2A, SV2B, SVOP, SWSAP1, SWT1, SYNC, SYNDIG1L, SYNE1, SYNE2, SYT1, SYT11, TAB2, TADA2A, TAGLN2, TARBP2, TAT, TBC1D5, TBC1D9B, TBPL1, TCAF2, TCF7, TCP1, TDRD7, TEAD3, TERF1, TEX261, TEX9, TFAP2A, TGDS, TGFBR1, TGFBR2, TGFBRAP1, THAP10, THAP2, THAP3, THAP6, THBS1, THPO, THTPA, TICAM2, TIMM17B, TIMM22, TKTL2, TLCD1, TLCD2, TLCD5, TLNRD1, TMBIM4, TMEM109, TMEM143, TMEM167A, TMEM167B, TMEM168, TMEM215, TMEM216, TMEM229B, TMEM234, TMEM278, TMEM35A, TMEM41A, TMEM63B, TMEM65, TMEM81, TMOD2, TMPO, TMX4, TNFAIP8, TNFSF9, TNNC1, TNRC6C, TNS4, TOB2, TOMM20, TOX4, TP53, TP53I3, TPD52, TPI1, TPK1, TRADD, TRAF5, TRARG1, TREM2, TRIB1, TRIB2, TRIM2, TRIM55, TRIM9, TRMT13, TRMT1L, TRPA1, TRRAP, TSC22D2, TSEN2, TSKU, TSPEAR, TTC14, TTC32, TTLL11, TTLL4, TTPAL, TTYH2, TUBGCP5, TULP3, TUT4, TWSG1, UBA5, UBA6, UBE2B, UBE2D3, UBE2D4, UBE2N, UBE3A, UCHL1, UFC1, UGDH, UHRF1, ULK2, UNC119, UNC13B, UNC5A, UPF3A, URB1, URGCP, USP12, USP21, USP30, USP38, UTP15, UTP25, VAPA, VASH2, VCL, VIPR1, VOPP1, VPS11, VPS18, VPS25, VPS26A, VPS36, VSIG4, VSNL1, WASL, WDR3, WNT2, WRN, WTAP, XKR8, YBX2, YEATS4, YOD1, YTHDF3, ZAP70, ZBTB44, ZBTB9, ZC3H10, ZCCHC3, ZFP36L1, ZFP69, ZMYM5, ZNF19, ZNF200, ZNF226, ZNF286A, ZNF304, ZNF317, ZNF34, ZNF341, ZNF346, ZNF362, ZNF410, ZNF502, ZNF514, ZNF583, ZNF644, ZNF674, ZNF740, ZNF784, ZW10

Column: pone.0249406.s001.xlsx-6121-3p-Unnamed_1
Genes (361): AARS1, ABAT, ABCG8, ABHD16A, ABR, ACAN, ACTN1, ADCY2, ADGRD1, AGPAT1, AGPAT5, AKIRIN1, AKT1, AKT3, ALDH18A1, ANKRD17, APLNR, APOA5, AQP8, ARFGAP2, ARHGEF4, ARPC5, ATF3, ATG13, ATP2A3, ATP2C2, BAHCC1, BCAS1, BCAS4, BCL2L13, BGN, BOLA1, CA7, CABP4, CAMK2A, CAP1, CBLN1, CBLN2, CBS, CCDC117, CCDC12, CCDC69, CCDC92, CCR5, CCSER1, CCT3, CD8A, CDC16, CDK6, CDV3, CELF3, CES4A, CHCHD3, CHP2, CHTF8, CLDN19, CNEP1R1, COL26A1, COL6A6, COLQ, COPZ1, COTL1, COX19, COXFA4, CREB3L2, CRISPLD2, CSTF1, CTNND1, CUX2, CX3CR1, CXADR, CXXC1, CYB5R3, D2HGDH, DBF4, DDAH1, DDN, DDR1, DDX52, DDX6, DEPDC5, DKC1, DLL4, DRD2, DSG2, DUSP12, DUSP18, DYRK1B, ECE1, EDN1, EHD2, EMC8, EMP2, EMX2, ENKUR, ERCC6L2, ERO1B, ETHE1, ETS2, FA2H, FAM107B, FAM117A, FAM167A, FAM174B, FBXL17, FBXO6, FDFT1, FECH, FRMD4A, GADL1, GFPT2, GIGYF2, GLG1, GNA15, GNAT1, GNG4, GOLT1A, GTF3C5, HABP2, HADHB, HAND2, HAUS5, HEYL, HMG20A, HMGA1, HOXA3, HPCAL1, HPD, HPS1, HS6ST1, HSD17B6, HSDL1, IFRD1, IFT22, IGF2, IKZF1, IL1A, IL6R, IP6K2, ITGAE, JPH1, KCNJ10, KCTD10, KIF16B, KIF3C, KPNA1, KRT86, KSR1, L2HGDH, LAMA3, LAPTM5, LEF1, LIMS2, LMO1, LRATD1, LRATD2, LRBA, LRRC47, LY6H, MAPKAPK3, MARVELD1, MDFI, MED12, MED20, MESD, MGRN1, MINDY1, MINDY4, MLST8, MOB3B, MON1B, MPV17L2, MRAS, MRPL51, MTCP1, MTSS1, MXD4, MYD88, MYO18A, MYO9B, NAP1L5, NARS1, NAT14, NBEAL1, NCK2, NCKAP1L, NCKIPSD, NCMAP, NDE1, NDUFS1, NGDN, NHERF1, NMNAT2, NOD2, NOL4, NPC2, NPHP1, NPRL2, NUP43, OPTC, OSBPL7, OXTR, PACSIN2, PAPOLG, PAQR3, PDE1B, PGAP2, PGBD5, PI3, PI4K2A, PI4KA, PI4KB, PIGN, PIP5K1C, PJA2, PKM, PLA2G2F, PLCL2, PLEKHO2, PLIN3, PLXDC1, PM20D1, PMF1, PMP22, POGK, POLR3A, POP7, PPFIA4, PPP1R13L, PPP1R37, PPP1R3C, PPP2R5C, PRKACB, PRKCSH, PRKN, PROCR, PRPF19, PSAT1, PTDSS1, PYCR1, QDPR, QPCTL, R3HDM4, RAB15, RAB30, RAB3D, RAB3IL1, RAB8A, RABGAP1, RAD51AP1, RAD51D, RAP2B, RAPGEF1, RASSF7, RBM42, RFX4, RHOB, RHOG, RIPK4, RIPOR3, RNF175, RNF220, RRM2, RXRB, SARM1, SASH3, SCN4B, SDR39U1, SEMA4D, SEMA4F, SEMA5B, SERPIND1, SGSM1, SIX6, SLC12A5, SLC13A4, SLC16A6, SLC25A35, SLC25A48, SLC26A11, SLC27A5, SLC2A11, SLC30A3, SLC35A2, SLC35A4, SLC4A11, SLC6A20, SLC6A9, SLC7A8, SLC9A1, SMYD5, SNCB, SON, SPARC, SPATA6L, SPEG, SPN, SPTLC1, SRD5A1, SS18, STARD5, STMN4, SUGP2, SULT2A1, SYNE1, SYT13, TAFA5, TAMALIN, TBC1D10C, TBC1D20, TBC1D22B, TENT4A, THTPA, TIMM22, TMC7, TMEM119, TMEM130, TMEM144, TMEM204, TMEM229B, TMEM42, TMEM43, TMEM9B, TMPRSS6, TMX3, TNFSF8, TNN, TNNT1, TPM2, TPP2, TRAIP, TRIM29, TRMT61A, TRPM2, TRUB2, TSPAN14, TTLL12, TULP3, TYMS, TYRO3, USP12, VAMP1, VMAC, VOPP1, WDR25, WDR45B, WDR81, WIPF1, XRCC3, YBX1, YBX3, YES1, ZBTB7C, ZC3H12A, ZC3H8, ZFAND3, ZGPAT, ZMAT4, ZNF236, ZNF653, ZYX

Column: pone.0249406.s001.xlsx-6121-3p-Unnamed_2
Genes (1450): AADAT, AARS1, ABAT, ABCD4, ABHD16A, ABHD6, ABI1, ABI3BP, ACAP2, ACBD3, ACOT11, ACOT8, ACP2, ACSS2, ACSS3, ACTN1, ACTR1A, ACVRL1, ADAM19, ADAMTS15, ADAMTS19, ADAT1, ADCY7, ADD2, ADGRD1, ADRA1A, ADRM1, AFAP1L1, AGK, AGO2, AGPAT1, AGT, AGTPBP1, AHCY, AIFM2, AK2, AK3, AK5, AKAP10, AKT1, AKT1S1, ALDH1A2, ALDH2, ALDH5A1, ALDH8A1, ALDOB, ALDOC, ALOX12, ALPK2, ALPK3, ALPL, AMD1, AMIGO1, AMN, ANAPC16, ANGPTL2, ANHX, ANK3, ANKLE2, ANKRD2, ANKRD39, ANKRD40, ANKRD46, ANKRD49, AOX1, AP2M1, AP3B1, AP3B2, AP3M1, APBA2, APLNR, APOF, APOL3, AQP1, AQP7, ARF1, ARFGAP3, ARHGAP17, ARHGAP18, ARHGAP36, ARHGDIA, ARHGDIB, ARHGEF15, ARHGEF2, ARHGEF3, ARL6, ARMC1, ARMCX3, ARPC5, ARPC5L, ARRDC4, ASAH1, ASB15, ASB16, ASCC2, ASCL2, ASPH, ATG13, ATG14, ATOH1, ATP13A2, ATP1B4, ATP2B4, ATP5MF, ATP6V0A1, ATP6V1C1, ATP6V1E1, ATP8B3, ATRAID, ATXN2, ATXN7L3, B3GALT2, B3GNT3, BAG1, BAMBI, BAZ2A, BBOF1, BBS9, BBX, BCAT2, BCL2L14, BCL2L2, BEST1, BET1L, BEX3, BFAR, BIRC5, BLCAP, BLNK, BLOC1S2, BMP4, BNIP1, BOLA1, BORCS8, BRAF, C1QC, C1QTNF1, C1QTNF9, C1R, C2, C20orf96, C3AR1, C6, C8A, C8G, CA13, CA3, CA5B, CA6, CABYR, CACNB3, CAD, CADM2, CALCOCO2, CALCR, CAMK2A, CAMK2D, CAMTA1, CAPN13, CAPN2, CARMIL1, CARNS1, CASP3, CASR, CAST, CATSPERT, CAV1, CAVIN1, CAVIN3, CBFA2T2, CBLN3, CBX5, CCDC102A, CCDC106, CCDC120, CCDC127, CCDC137, CCDC146, CCDC152, CCDC180, CCDC22, CCDC3, CCDC42, CCDC43, CCDC62, CCDC69, CCDC77, CCDC86, CCL22, CCN2, CCN5, CCNB2, CCND3, CCNG1, CCNG2, CCNY, CCR1, CCT6B, CD1A, CD27, CD33, CD63, CD7, CD83, CD93, CD99, CDAN1, CDC27, CDC42BPA, CDC42BPG, CDC42SE1, CDC42SE2, CDC73, CDH17, CDIPT, CDK20, CDKL2, CDKN1B, CDR2, CDS2, CDV3, CEACAM1, CELA3B, CELF3, CELSR2, CENPA, CENPM, CENPO, CEP72, CFAP74, CFAP91, CFAP97, CFD, CHDH, CHEK1, CHERP, CHGB, CHID1, CHMP1A, CHMP4C, CHRAC1, CHRNA1, CHST14, CHTF8, CHUK, CIAO1, CIAPIN1, CIPC, CISH, CKAP2L, CKS2, CLASP1, CLDN12, CLDN2, CLEC1A, CLIC2, CLIC3, CMPK2, CMTM4, CMTM6, CNDP1, CNEP1R1, CNFN, CNGA2, CNIH3, CNOT2, CNOT6, CNOT8, CNR2, CNTN1, CNTNAP4, COA8, COG5, COL11A1, COL15A1, COL8A1, COL9A3, COLGALT1, COMMD9, COPS7A, COPS8, COPZ1, COQ9, CORO2A, COTL1, COX10, CPLX2, CPLX3, CPSF2, CPTP, CRISPLD2, CRYAA, CRYGS, CRYZ, CSDC2, CSE1L, CSNK1D, CSRNP3, CTNS, CTSB, CUX2, CWF19L1, CYB561A3, CYB5R5, CYBB, CYFIP2, CYP19A1, CYP2B6, CYP39A1, CYP3A5, CYP4A11, CYP4V2, CYTH4, DAP, DAPK3, DAPP1, DCAF4, DCLK1, DCLRE1A, DCN, DCP1A, DCTD, DDI1, DDX19A, DDX3Y, DECR2, DENND5A, DGKE, DHRS9, DHX36, DIRAS2, DKK3, DLG3, DLG5, DLX1, DLX4, DMBT1, DMTN, DNAI3, DNAJA3, DNAJB5, DNAJC14, DNAJC16, DNAJC18, DNAJC22, DNAJC24, DNAJC5, DNM1, DPH3, DPH5, DPP6, DPYD, DPYSL2, DQX1, DRC7, DSE, DSG1, DSTYK, DTNA, DUS4L, DUSP10, DUSP9, DYNLL1, DYNLL2, DYNLT1, E2F5, EBAG9, EBI3, ECHDC1, EDEM1, EDN1, EDRF1, EEF1AKMT3, EEF1E1, EEIG1, EFCAB6, EFHD1, EGFR, EIF2B1, EIF4G3, ELMO1, ELMO2, ELMOD2, ELP3, EMCN, ENC1, ENDOD1, EOGT, EPHB1, ERCC3, ERG, ERI3, ERLIN2, ESM1, ETF1, ETS1, ETV5, EVA1B, EVI5L, EXOC3L4, EZH1, F11, F11R, F2R, F2RL2, F2RL3, F9, FABP3, FAM107B, FAM110A, FAM114A1, FAM135B, FAM13A, FAM151B, FAM162B, FAM168B, FAM20B, FARS2, FAS, FBXL14, FBXL20, FBXL22, FBXO2, FBXO36, FBXO6, FCHO2, FCRL1, FERMT1, FGD3, FGD5, FGF13, FGF2, FGF9, FIBIN, FKBP14, FKBP5, FKBP8, FLACC1, FMO2, FMOD, FN1, FNBP1, FOLR2, FOSB, FRMD4A, FRMD8, FRYL, FSHB, FSHR, FSTL1, FSTL3, FSTL5, FTSJ1, FUT1, FUT8, FUZ, FZD3, GABARAPL2, GABPB2, GABRA3, GABRB3, GALNT16, GALNT17, GAPT, GAS7, GATB, GBE1, GCDH, GCNT1, GDAP1, GDAP1L1, GDI1, GEMIN5, GEMIN7, GFAP, GGA2, GGA3, GGCX, GID8, GIGYF2, GINS1, GINS4, GJA5, GJB2, GJC3, GLA, GLB1, GLI1, GLO1, GLT6D1, GLUD1, GMPR, GNAL, GNAO1, GNG4, GOLGA7, GOLGA7B, GOLPH3L, GORASP2, GPAM, GPBAR1, GPC1, GPHN, GPR146, GPR21, GPR61, GPR68, GPRC5D, GPX3, GPX5, GRAP, GRIA2, GRID1, GRIFIN, GSDMA, GSTM4, GTF2H1, GTF2I, GTF3C1, GTPBP1, GUCY1B1, GUK1, GYG1, GYG2, GZMA, H1-3, H2AX, H2BC3, HAAO, HARS2, HAVCR2, HDAC8, HEATR6, HEMGN, HEXB, HEY2, HEYL, HHEX, HIF3A, HINFP, HLA-DQA1, HMG20B, HMGCR, HMGXB3, HMOX1, HNRNPA1, HNRNPUL1, HOMER2, HOXA4, HOXD10, HP1BP3, HPCA, HSD17B13, HSD17B3, HSPA12B, HSPA13, HTR2A, HTRA3, HYKK, IDH1, IDO1, IFT20, IFT38, IGF2, IGFBP4, IGFBP7, IKBKB, IKZF2, IKZF5, IL12RB1, IL18BP, IL1B, IL2RA, IL33, IL6R, ILF2, IMPA2, IMPACT, INO80B, INSIG1, INTS4, IQGAP1, IRAK3, IREB2, IRF5, IRF8, ISG20L2, ITCH, ITGA3, ITGA7, ITGB5, ITSN2, IVL, IZUMO3, JAGN1, JAK3, JAM3, JAML, KBTBD4, KCND1, KCNE4, KCNJ10, KCNJ2, KCNK1, KCNMB1, KCNMB4, KCNN1, KCTD1, KCTD10, KCTD11, KCTD13, KCTD17, KCTD2, KCTD20, KCTD6, KCTD9, KHDC4, KHNYN, KIF17, KIF3C, KIT, KLHDC1, KLHDC8B, KLHL13, KLHL17, KLHL18, KLHL20, KLHL21, KLHL33, KLK10, KRAS, KRR1, KRT40, KRT5, KRT74, KRT80, KRT85, KRTAP12-2, KXD1, L1CAM, L2HGDH, LAMP3, LAMP5, LAMTOR3, LANCL1, LAPTM5, LASP1, LAT, LATS1, LCORL, LDB1, LDHB, LEP, LETMD1, LIMK2, LIN52, LIN7C, LIPE, LITAF, LIX1, LMAN1L, LMO1, LONRF1, LOXL2, LPIN3, LPP, LRATD2, LRFN5, LRP10, LRRC10B, LRRC20, LRRC47, LRRK1, LSM12, LTN1, LUC7L2, LY6G6C, LYG2, LYPD1, LYSET, LYZL6, M6PR, MACO1, MAGEB16, MAGI3, MAL2, MALL, MALT1, MAN2A2, MAOB, MAP1A, MAP2K3, MAPK10, MAPK8, MARCHF3, MARCHF7, MARCHF8, MARK1, MASP1, MBNL2, MC2R, MCAM, MDFIC, MDM2, MED22, MED9, MEF2D, MEOX1, METAP2, METTL3, MFAP4, MFN1, MFRP, MGAT1, MGAT4B, MGRN1, MGST1, MID1, MIEF1, MIER1, MIER2, MIMS1, MINDY1, MKRN1, MLN, MMADHC, MMP11, MMP16, MOB3A, MOB3C, MON1B, MPDU1, MPL, MPP2, MPP7, MPPED2, MPRIP, MPZL1, MPZL3, MROH6, MRPL4, MRPL54, MRPL9, MRPS23, MRPS27, MRPS33, MRTFB, MS4A13, MSTN, MTCH2, MTDH, MTF1, MTIF3, MTMR10, MTMR3, MTMR9, MTPAP, MTSS1, MUC13, MUC15, MUL1, MXD1, MYADML2, MYCBP2, MYL2, MYLIP, MYO1B, MYO1D, MYO7A, MYOF, MYOG, MYOZ3, N4BP2L1, NAB1, NAIP, NANP, NAPA, NAPB, NAPG, NAT10, NCAN, NCAPD3, NCBP1, NCF2, NCS1, NDE1, NDRG3, NDST1, NDUFAF6, NECAP2, NEDD9, NEK1, NEU3, NEUROD1, NFE2, NFE2L1, NFIA, NHERF2, NINJ1, NIPSNAP1, NKIRAS2, NKRF, NLRC5, NME8, NMT2, NOB1, NOD1, NOD2, NOL6, NOP10, NPLOC4, NPY1R, NQO1, NR1I2, NRIP3, NRM, NRSN2, NSDHL, NSFL1C, NSMCE2, NT5C2, NUCB1, NUDT17, NUDT3, NUDT4, NUDT5, NUDT7, NUP133, NUPR2, NWD1, OAS2, OASL, OAZ2, OGA, OGFOD2, OGG1, OPA3, OPALIN, OPN1LW, ORAI3, ORC2, ORC5, ORMDL2, OTOP3, OTUB2, OVOL1, OXCT1, OXLD1, P2RX1, P2RX2, P2RY12, P2RY13, P4HTM, PABIR1, PACSIN2, PAFAH2, PAK5, PALM2AKAP2, PALMD, PAN2, PAOX, PAQR3, PAQR8, PARD6G, PARK7, PARP11, PARP16, PARP4, PATL1, PBK, PCDHGC3, PCIF1, PCMTD2, PCSK7, PDCD7, PDE1A, PDE1B, PDGFB, PDGFRA, PDGFRB, PDHA1, PDXK, PDZD9, PDZK1, PEX13, PEX19, PFKFB2, PFKFB3, PGAM5, PGM2, PGPEP1, PHACTR4, PHF2, PHYHIP, PI15, PI16, PI4K2A, PI4KB, PIAS3, PID1, PIGM, PIGN, PIGR, PIK3R6, PINK1, PIPOX, PISD, PKIA, PKLR, PKM, PLA2G2F, PLA2G4F, PLAAT5, PLAC9, PLAU, PLCB2, PLCB3, PLEKHA3, PLPBP, PLS3, PLXNB2, PMPCA, PNKD, PNP, PNPLA1, PNRC2, PODN, POGLUT1, POGZ, POLD3, POLDIP3, POLR1C, POMGNT2, POMK, POMT1, POP4, PPARGC1A, PPIL1, PPIL2, PPIL4, PPIP5K1, PPIP5K2, PPM1A, PPP1CA, PPP1CB, PPP2R3A, PPT1, PRAF2, PRCP, PRDM8, PRELID1, PRELID2, PREPL, PRIM2, PRKACB, PRKAG1, PRKCB, PRKCQ, PRKCSH, PRNP, PRPF38A, PRPF39, PRR5, PRR5L, PRRX2, PRSS53, PRUNE2, PSAPL1, PSMG1, PSMG3, PSRC1, PSTPIP2, PTAFR, PTBP1, PTGDS, PTGER2, PTGIS, PTGS1, PTK2, PTPN2, PTPN5, PTPN9, PTPRC, PTPRCAP, PTRH1, PTS, PTTG1IP, PUS10, PUS7, PYGO2, PYROXD2, QRICH1, QRSL1, RAB10, RAB11A, RAB24, RAB27B, RAB29, RAB3GAP2, RAB3IP, RAB40C, RAB5C, RAB7B, RAB8A, RAB8B, RAD18, RAD21, RAE1, RAI14, RALGAPB, RANBP10, RANBP17, RANGAP1, RAP1B, RAP1GAP, RAP2A, RAP2B, RAPGEF2, RASA3, RASEF, RASGRP1, RASGRP4, RASSF2, RASSF5, RAVER1, RAVER2, RAX2, RBFOX3, RBL1, RBM17, RBM18, RBM19, RBM23, RBM33, RC3H2, RCBTB2, RCHY1, RCL1, RCSD1, RDH10, REEP1, RELT, RETSAT, RFC5, RFT1, RFX4, RGL2, RGS14, RHCG, RHOF, RHOJ, RHOU, RICTOR, RIMKLB, RIN1, RIN2, RIT1, RNF122, RNF128, RNF135, RNF144B, RNF20, RNF4, ROBO4, ROMO1, ROPN1, RPA2, RPE65, RPH3A, RPH3AL, RPRD1B, RPS26, RPS6KA1, RPS6KA3, RPS6KA4, RPS6KC1, RRP12, RSAD1, RTCA, S1PR1, S1PR3, SAG, SALL2, SAMD3, SAP130, SAP18, SARM1, SASS6, SBNO2, SCARA5, SCARB1, SCARB2, SCD5, SCN1B, SCN2A, SCO1, SCRN1, SDAD1, SDC3, SELE, SELENOI, SELENON, SEMA4D, SEMA4F, SEMA6D, SEPTIN3, SEPTIN6, SERAC1, SERBP1, SERPINB6, SERPINB9, SERPINE1, SETD9, SF3A3, SF3B3, SFN, SFRP1, SFTA2, SGCA, SGCB, SGCD, SGK3, SGPP1, SGSM1, SH2D4B, SH3GL1, SHLD2, SIDT2, SIGLEC10, SIGMAR1, SIK2, SIRPA, SIRPD, SIX1, SKIC3, SLA, SLA2, SLC13A3, SLC14A1, SLC16A1, SLC17A2, SLC17A6, SLC18A2, SLC1A3, SLC20A1, SLC22A5, SLC22A7, SLC25A13, SLC25A17, SLC25A20, SLC25A35, SLC25A38, SLC26A11, SLC26A3, SLC29A1, SLC2A3, SLC31A1, SLC35A5, SLC38A12, SLC38A2, SLC38A5, SLC38A7, SLC39A14, SLC39A5, SLC43A2, SLC43A3, SLC44A2, SLC46A1, SLC60A1, SLC6A1, SLC71A1, SLC7A8, SLC9A1, SLC9A6, SLCO2B1, SMAD5, SMAGP, SMARCE1, SMC6, SMG1, SMG7, SMIM1, SMO, SMTN, SMURF1, SMYD5, SNAP25, SNCAIP, SNCG, SNX11, SNX19, SNX20, SNX24, SNX27, SNX5, SOBP, SON, SOSTDC1, SOX5, SP140L, SP7, SPARCL1, SPATS2, SPEF1, SPN, SPOCK2, SPON1, SPRY1, SPRY2, SPSB1, SPTBN5, SPZ1, SRP19, SRSF10, ST13, ST3GAL1, ST3GAL5, ST6GALNAC6, ST7, ST8SIA4, ST8SIA6, STAG2, STAP1, STARD3NL, STARD5, STC1, STK16, STK38, STMN3, STN1, STRAP, STRIP1, STT3B, STX12, STX4, STX6, SUN3, SUPT16H, SUPT7L, SUSD4, SUV39H1, SV2B, SVOP, SWAP70, SYDE2, SYNDIG1, SYNDIG1L, SYNE1, SYT13, SYT17, TAF4B, TAL1, TAP2, TBC1D1, TBC1D17, TBC1D20, TBC1D5, TBC1D9B, TBCC, TBL2, TBXA2R, TCF19, TCHP, TCTA, TDP2, TEAD3, TECRL, TESK1, TESPA1, TFE3, TGFB3, TGFBRAP1, TGM2, TGM3, THAP10, THAP11, THAP6, THBS1, THEM4, THOC7, TICRR, TIMM22, TIMP2, TIPE1, TLCD2, TLE2, TLE4, TLK2, TLR2, TM9SF3, TM9SF4, TMED3, TMEM106C, TMEM11, TMEM130, TMEM167A, TMEM170A, TMEM171, TMEM182, TMEM185B, TMEM214, TMEM231, TMEM38A, TMEM50B, TMEM51, TMEM52, TMEM62, TMEM63A, TMEM68, TMEM79, TMEM88, TMIGD2, TMOD2, TMX1, TMX2, TMX4, TNF, TNFRSF1A, TNFSF13, TNIP1, TNK2, TNP2, TNS1, TNS3, TOB2, TOMM40, TOR1A, TPCN1, TPD52L2, TPM2, TPM4, TPRG1, TPT1, TRAF1, TRAF5, TRAIP, TRAPPC2L, TRAPPC9, TRIB3, TRIM11, TRIM29, TRIM32, TRIM37, TRIM46, TRIM52, TRIP6, TRPS1, TRPV6, TRUB2, TSEN15, TSKU, TSLIG3A, TSPAN12, TSPAN14, TSPEAR, TSPYL1, TTC14, TTC7B, TTC9, TTI1, TTLL3, TUBGCP4, TULP3, TVP23B, TWSG1, TXNIP, TYK2, UBE2E2, UBE2G1, UBE2Z, UBL3, UBN2, UBQLN3, UCK1, UFD1, UFSP1, ULK2, ULK3, UNG, UPK3B, UPP2, USP38, UTP15, VAT1L, VDAC1, VEGFB, VEGFD, VLDLR, VMA22, VPS35, VPS36, VPS45, VWA3B, VWC2, WAC, WASF2, WASF3, WBP11, WDR43, WDR77, WIPF2, WNT2, WT1, XBP1, XIRP1, XRCC2, XRCC6, YARS2, YBX1, YIPF2, YIPF6, YPEL1, YPEL2, YPEL5, ZBP1, ZBTB43, ZC3H10, ZCCHC12, ZCCHC17, ZDHHC22, ZFAND1, ZFAND4, ZGPAT, ZIC2, ZMYM3, ZMYM4, ZMYND8, ZNF135, ZNF189, ZNF200, ZNF226, ZNF286A, ZNF304, ZNF34, ZNF341, ZNF346, ZNF350, ZNF362, ZNF382, ZNF385A, ZNF423, ZNF526, ZNF547, ZNF583, ZNF644, ZNF674, ZSCAN2, ZSWIM7, ZYG11B, ZYX

Column: pone.0249406.s001.xlsx-6519-Unnamed_2
Genes (596): ABCB8, ABR, ACTA1, ADA2, ADCK2, ADCY6, ADGRD1, AKAP10, ALDH5A1, ALPL, ALS2CL, AMPD2, ANGPTL2, ANK3, ANKH, ANKS1A, AP1B1, AP1M1, AP3M2, APBA2, APLNR, APOE, APOLD1, AREL1, ARHGAP4, ARHGDIG, ARHGEF19, ARMC6, ARPC1B, ASAP1, ASB2, ATG4B, ATN1, ATP2C2, ATP5MJ, ATP6V0C, ATP6V0D1, ATP6V1B2, ATXN7L2, ATXN7L3, B3GNT3, BAG3, BAZ1B, BCAP31, BCL2L2, BCL7B, BSG, C1QC, C1QTNF6, CALD1, CAMK2N2, CAMKV, CAMTA2, CAPRIN1, CAPS, CARNS1, CASP2, CAST, CASZ1, CBFA2T2, CC2D1A, CCDC97, CCN5, CCNB2, CD151, CD79A, CD99, CD99L2, CDC42BPG, CDH15, CDV3, CELF4, CELF6, CHD1, CHID1, CHMP1A, CHORDC1, CHST10, CIRBP, CKAP2, CLIC3, CLPTM1L, CMC1, CMTM6, CNDP1, CNKSR3, COA3, COBL, COG3, COLQ, COPRS, COQ8A, COX19, CREB3L2, CRELD2, CRYL1, CSF2, CSK, CXCL12, CXCL14, CXCL17, CXXC5, CYB561, CYB5R3, DAGLB, DCAF12, DCTN4, DCUN1D2, DENND2B, DEXI, DGKD, DHCR24, DHX57, DLG5, DLGAP3, DMTN, DPH1, DPYSL3, DRC4, DSTYK, DTNA, DTX2, DUSP18, DUSP3, DYNLT1, ECHS1, EEF1AKMT3, EFNA2, EHBP1L1, EHD2, EHMT2, EIF4EBP3, EIPR1, ELK1, ELOA, ENPP4, ESS2, ETV4, EVL, EXOC3, EZH1, FAABTP, FAAP100, FAM193B, FAM234A, FAM32A, FBH1, FBXL16, FBXW5, FCHSD1, FEM1A, FGF9, FGFR2, FGFR3, FN3KRP, FNTB, FOSB, FOXI1, FRMD8, FSTL1, FXYD6, FXYD7, GALNT16, GALNT2, GALNT6, GAPDHS, GAS7, GATA2, GATB, GATD3, GDAP1L1, GFM2, GFRA1, GGA3, GGCX, GGT5, GGT6, GID8, GIT2, GLG1, GLRX5, GLUD1, GNAI2, GNPTG, GPC1, GPR17, GRAMD2A, GRB10, GRIPAP1, GRK1, GSG1L, H1-3, H1-4, H2AX, H2BC21, H3-5, HDHD5, HEBP1, HEG1, HEMK1, HEYL, HMG20B, HMGA1, HNRNPAB, HOOK2, HOXB4, HP1BP3, HSP90AA1, HTATIP2, HTT, IGF2, ING4, INSIG1, ISY1, ITGB4, ITPR2, JAG1, JAM3, JUN, KCNJ11, KCNMB1, KCTD10, KCTD15, KCTD2, KCTD5, KCTD7, KIAA0319L, KIAA0930, KIF3C, KIFC2, KLF15, KLHL12, KLHL20, KLK6, KREMEN1, KRT71, KRT80, KRT85, L3MBTL2, LAD1, LAMP1, LARS2, LAT2, LENG8, LFNG, LHFPL4, LHX3, LHX5, LIF, LIPE, LLGL2, LMAN2L, LMO1, LMO7, LMOD1, LNX2, LOXL4, LPAR5, LPCAT3, LPIN3, LPO, LRATD2, LRPAP1, LRRC47, LRRC8D, LRRFIP1, LRRK1, LRRTM3, LTN1, LTO1, LYPD1, LYZL4, MAGIX, MAN2A2, MAP3K7, MAPK14, MAPK8, MAPK8IP2, MARCHF8, MARVELD1, MBOAT7, MCAM, MCAT, MCC, MED10, MEGF10, METTL14, MFN2, MGAT4B, MIA3, MICALL1, MIDEAS, MIEF1, MLPH, MMP23B, MOSPD3, MRPL12, MS4A13, MTA3, MTFR1L, MTMR3, MUL1, MUS81, MVD, MX2, MYADML2, MYD88, MYO1D, MYOD1, NAGPA, NAPA, NAPB, NCKIPSD, NDOR1, NDUFB9, NECAP1, NECAP2, NFASC, NKAIN1, NMT1, NOBOX, NOL3, NOL4, NPC1, NR1D1, NR5A1, NRIP3, NUDCD3, OGDH, OSBP2, OSCP1, OSR2, P2RX4, P4HB, PACSIN1, PAEP, PAK1, PAQR3, PATZ1, PAX5, PCBP4, PCMT1, PCSK7, PDAP1, PDCD1, PDE4B, PDE6H, PDXP, PDYN, PEX5, PFKFB3, PGAP3, PGS1, PHACTR1, PHF20, PI4K2A, PI4KA, PIGN, PIK3CG, PIK3R2, PINK1, PIP4P1, PLA2G15, PLA2G2F, PLA2G6, PLCL2, PLEKHJ1, PLIN1, PLPP7, PLXDC2, PMVK, PNPLA2, POLL, POLR1A, POLR1F, POLR2D, POR, PPM1G, PPP1R7, PPP6R3, PRKCSH, PRPS1, PRRX2, PTGES2, PTPRR, PYGB, QRSL1, QSOX2, RAB15, RAB40B, RAB7B, RABGAP1, RAD21, RAD9A, RANBP3, RANGAP1, RAPGEF1, RASD2, RASGEF1B, RASL10A, RBM28, RCAN3, RER1, RFC5, RFLNA, RIOK3, RIPK4, RNASEL, RNF114, RNF144B, RNF185, RNF186, RNF44, RPH3A, RPRD1B, RPRM, RPS6KA5, RRAGC, RTL8C, RUNDC3A, RUVBL1, RXRA, S100A3, SAMM50, SARM1, SART1, SCAMP4, SCARB1, SCN1B, SCN4B, SELENON, SELENOO, SEMA4A, SEMA4G, SENP7, SEPTIN3, SEPTIN4, SEPTIN8, SERPIND1, SEZ6, SF3B5, SGCA, SGSM1, SGTA, SHB, SHC3, SIDT2, SIK2, SIX6, SLC12A5, SLC16A6, SLC25A19, SLC25A25, SLC25A38, SLC25A42, SLC2A3, SLC39A14, SLC4A3, SLC4A7, SLC50A1, SLC6A1, SLC6A15, SLC6A20, SLC9A9, SLURP1, SMARCA1, SMARCD3, SMTNL2, SMYD5, SNAI1, SNX11, SOBP, SP7, SPAG11B, SPATA2, SPECC1L, SPN, SPOCK2, SPTB, SRD5A1, ST7, STIMATE, STRIP1, STXBP1, SUPT6H, SYNGR2, TAGAP, TBC1D1, TBC1D14, TBC1D22A, TBX6, TC2N, TCF3, TCF7L2, TCL1B, TCN2, TDG, TELO2, TEX264, TFAP2A, TFB1M, TFF3, THNSL2, THTPA, TIMM22, TJAP1, TK1, TM9SF4, TMED7, TMEM119, TMEM125, TMEM129, TMEM130, TMEM143, TMEM145, TMEM161A, TMEM163, TMEM176B, TMEM184A, TMEM184B, TMEM216, TMEM218, TMEM229B, TMEM231, TMEM250, TMEM54, TNFAIP2, TNFSF12, TOLLIP, TOM1L2, TP53I13, TPM3, TRAF3IP2, TRARG1, TREM2, TRIM29, TRIP10, TRMU, TSC22D1, TSEN54, TSKU, TSNAX, TSPAN14, TSPAN15, TSPO, TSPYL2, TSSK1B, TTC7B, TTC9, TTLL11, TWIST2, TYRO3, UBA1, UBE3C, UBR7, UBTD1, UNC13D, UNC93B1, UPB1, UPK3B, URM1, USP19, USP20, USP46, USP47, UTP15, VAMP1, VAMP2, VAT1, VPS26B, VPS9D1, VSTM2L, WDFY4, WHR1, WNK4, WNT9A, WSCD1, WTIP, WWP2, XYLB, YIF1B, YPEL1, YWHAB, ZAR1, ZBTB9, ZC3H12A, ZFAND2B, ZFAND3, ZKSCAN8, ZMAT5, ZNF346, ZNF362, ZNF511, ZNF541, ZNF592, ZW10
